Paper: PMC4441332
Source: Rummagene, which extracts columns of genes from supplementary tables. Genes are given as human symbols even where the study used another organism, and not in the table's order.

Column: v1.xml-Table_3-Gene
Genes (20): GSTP1, BRCA1, DNAJC15, SNCG, FANCF, MGMT, PAX1, LMX1A, TUBB3, DAPK1, HOXA11, IGFBP3, SFN, WT1, MLH1, RASSF1, CDKN2A, SOX1, PYCARD, APC
